Gene lists read by software from the paper's tables and supplementary files (Rummagene). Names were converted to human gene symbols, whatever the organism studied; row order is not kept.

Genes (9): F10, F5, F7, F11, F3, F2, F9, F8, ATP5PF
Column: ECE3-14-e70347.nxml-TABLE_1-Platypus; ECE3-14-e70347-s001.docx-0-ID

Paper: PMC11666990
